Paper: PMC4425931
Gene lists read by software from the paper's tables and supplementary files (Rummagene). Names were converted to human gene symbols, whatever the organism studied; row order is not kept.

Column: 13287_2015_Article_61.pdf-7-Gene_name
Genes (35): ANPEP, ATP5F1B, C4A, CALD1, CALU, CLIP2, CNN1, EEA1, FSCN1, GBA1, HSPH1, LAMC1, LGALS3, MAP4, MX1, MYH11, MYH9, MYO1D, NDRG1, P4HA1, PABPC1, PDLIM5, PRDX6, PRXL2A, PSAP, PSMA5, RPL6, SCPEP1, SPARC, TAGLN, TGM2, TMSB4X, TPM4, VIM, WARS1

Column: 13287_2015_Article_61.pdf-8-CPT2
Genes (34): ANXA5, AP3D1, ASNS, CALR, CAST, CKAP4, CTSB, EPB41L2, ERP44, FLNC, FN1, HPCAL1, HSPA4, HSPA5, IDH2, KPNB1, MRC2, MYBBP1A, NUCB2, PABPC4, PALMD, PEBP1, PLS3, PSAT1, RCN1, RIGI, RPL4, RPSA, SERBP1, SLMAP, TAGLN2, TLN1, TTLL12, UGP2

Column: 13287_2015_Article_61.pdf-9-ANXA6
Genes (6): ATP5F1A, COL5A2, HPRT1, HSP90B1, MAP1B, PRKCSH
